Paper: PMC9631725
Gene lists read by software from the paper's tables and supplementary files (Rummagene). Names were converted to human gene symbols, whatever the organism studied; row order is not kept.

Column: ao2c05441.nxml--atom
Caption: Analysis of the NPA charges provided in **Table 5**  NPA Charges, e, on the Selected Atoms of the Compounds PBMP, BCC, and DBC, Computed at the B3LYP/6-311+G(d,p) Level with the Implicit Effects from Ethanol (for numbering, see Figures S4 and S5)O1C1C2C3C4C7C10C1′
Genes (8): C12orf57 C2 C3 C4A C5 C6 C7 C9

Column: ao2c05441.nxml--atom_2
Genes (5): C12orf57 C2 C3 C4A C7
